Source: Rummagene, which extracts columns of genes from supplementary tables. Genes are given as human symbols even where the study used another organism, and not in the table's order.

Genes (36): CCL5 CXCL13 CCL28 XCL1 CCL7 CCL3 CCL21 CCL2 XCL2 CXCL3 CCL17 CCL16 CXCL16 CCL26 CXCL9 CX3CL1 CCL19 CCL23 CCL20 CCL18 CXCL11 CXCL8 CCL27 CXCL10 CCL22 CCL13 CCL14 CXCL12 CCL11 CCL4 CXCL1 CCL8 CXCL5 CXCL14 CCL24 CXCL2
Column: main.nxml--Chemokine
Caption: Note: The “genelist” is a variable storing a list of genes (**Table 1**)  Gene list of chemokines, receptors, MHCs, immunoinhibitors, and immunostimulatorsTNFRSF13CPVRULBP1HHLA2TNFRSF25TNFSF13BCD86TNFRSF8CD40LGCD28ICOSCD27CD48TNFRSF18TMEM173CD80IL2RATNFRSF9TNFSF14TNFRSF4CD70IL6CD276TNFSF4ICOSLGTNFSF9NT5ETNFSF18RAET1ETNFSF15KLRC1KLRK1LTATNFRSF13BTNFRSF17ENTPD1IL6RMICBCD40TNFRSF14TNFSF13

Genes (16): XCR1 CCR1 CXCR3 CXCR5 CCR7 CXCR6 CCR10 CX3CR1 CCR2 CXCR1 CCR6 CCR8 CXCR2 CCR5 CCR4 CXCR4
Column: main.nxml--Receptor

Genes (21): HLA-DMA HLA-DQB1 HLA-DPA1 HLA-DRA HLA-C HLA-G HLA-B TAP1 HLA-A HLA-DOA B2M HLA-DOB HLA-DMB HLA-DRB1 TAP2 TAPBP HLA-DQA1 HLA-DPB1 HLA-F HLA-DQA2 HLA-E
Column: main.nxml--MHC_molecule

Genes (20): CTLA4 HAVCR2 IL10 TIGIT CSF1R CD274 IL10RB BTLA IDO1 CD96 PDCD1LG2 TGFBR1 LAG3 KDR KIR2DL3 CD160 CD244 LGALS9 TGFB1 PDCD1
Column: main.nxml--Immunoinhibitor

Genes (41): CD28 TNFRSF18 IL6R TNFSF9 TNFSF13B TNFSF4 LTA TNFRSF4 KLRC1 CD40LG ICOSLG KLRK1 CD40 TNFRSF13B TNFSF15 CD80 HHLA2 CD276 RAET1E ICOS TNFRSF9 TNFRSF14 CD86 PVR TNFRSF8 CD27 TNFSF13 TNFRSF13C TNFSF18 TNFSF14 TNFRSF17 NT5E TNFRSF25 CD70 CD48 ULBP1 IL2RA IL6 MICB ENTPD1 STING1
Column: main.nxml--Immunostimulator

Paper: PMC10173013
